Paper: PMC8149451
Gene lists read by software from the paper's tables and supplementary files (Rummagene). Names were converted to human gene symbols, whatever the organism studied; row order is not kept.

Column: 41598_2021_89907_MOESM7_ESM.xlsx-Supplementary_Table_8-Supplementary_Table_8_Core_ADME_Genes
Caption: relative quantification of 4819 proteins shared across biological replicates within experimental groups (Supplementary Table **S1**)  Supplementary Information 2
Genes (290): ALDH3A1, CYP4F2, SLC5A6, SULT1B1, CYP51A1, GSTM4, DHRS7, DHRS7C, ABCG2, SLC7A8, HSD17B11, ABCC2, PPARD, GSTO2, ADH1B, SLCO6A1, ABCC5, GPX4, IAPP, GPX7, HNF4A, SLC22A11, HNMT, ADH1A, ABCA1, RXRA, ALDH1B1, CYP4F11, SLC19A1, ABCB11, SLC22A13, CHST13, EPHX2, ADHFE1, CBR1, GSTT1, CYP20A1, PLGLB1, CYP17A1, SLCO2A1, UGT1A4, SLC27A1, FMO1, PDE3A, SLC10A1, ABCC6, GSS, CYP2A6, SLC15A1, MGST2, PON1, CHST7, ALDH4A1, ALDH9A1, CYP2D7, SLCO1B3, CYP2C8, CYP24A1, SLC13A2, ABCC11, CYP4Z1, SLC22A8, DHRS12, CHST4, GPX3, SLC29A1, CHST8, GSTM1, CYP11B1, CHST5, TAP1, SOD1, CYP4F8, SLCO1C1, ABCC1, UGT1A6, NR1I2, CYP27B1, GSTA2, ABCC12, ABCB5, FMO4, KCNJ11, CYP26A1, CHST3, UGT1A10, CBR3, CYP4B1, MGST1, UGT1A3, DHRSX, HSD17B14, GSR, SLC22A17, UGT1A9, NNMT, MPO, HAGH, PPARG, GSTA4, SOD3, ALDH5A1, DHRS4L2, DHRS7B, CYP2A7, SLC28A1, CYP2E1, SLC2A4, UGT2B15, UGT2B17, SLC22A7, CYP2C19, UGT8, SULT4A1, ADH7, PON2, CYP27A1, SLC28A2, SLC22A12, SULT2B1, SLC13A3, ALDH7A1, ATP7B, GSTM5, UGT2B4, SLC22A2, CYP4F3, CYP1A2, TAP2, CYP46A1, CYP39A1, ABCC9, ADH6, GSTT2, GPX5, CHST2, AOX1, GSTCD, SLCO3A1, XDH, PNMT, UGT2B11, ABCB4, GSTK1, UGT2A1, CAT, CYP1B1, EPHX1, ALDH1A2, UGT2B28, ALDH3B2, ABCA4, ARSA, SLC22A5, CYP2C9, SLC22A9, CYP4A11, CYP3A7, CES1, DPYD, CYP7A1, GSTM2, SLC7A7, SULT2A1, DPEP1, SLC22A16, CHST12, CYP3A4, ABCB8, ABCC8, UGT1A1, SLC22A15, SULT1A1, GPX6, SLC22A4, ABCC10, CHST6, PON3, SLC7A5, CYP4F12, SLCO5A1, GPX2, SULT1C2, PDE3B, CYP2S1, CYP21A2, CYP26C1, CYP3A5, DHRS9, CYP2B6, CYP1A1, SLC13A1, NAT2, CYP2F1, ADH4, SLC16A1, CFTR, UGT1A8, GSTZ1, DHRS4, SLC22A14, CYP2C18, GSTO1, SULT1A3, CYP8B1, CYB5R3, SLC22A6, FMO5, CES2, UGT1A5, DHRS3, SLCO4C1, POR, ABCC4, DDO, CHST1, CYP3A43, ALDH1A3, ABCB7, DHRS1, SLC29A2, UGT1A7, NR1I3, CYP11A1, CYP2A13, GSTA5, SLC2A5, ABCB1, CYP2R1, GSTA3, SULT1E1, ADH1C, CDA, CYP2J2, ABCB6, UGT2B10, ALDH8A1, UGT2B7, FMO2, CYP11B2, ADH5, GSTA1, CHST9, SLCO4A1, DHRS13, CYP19A1, SLC15A2, ALDH1A1, ATP7A, SERPINA7, ALDH3A2, SLC67A1, ARNT, SLCO2B1, NOS2, SLC22A3, GPX1, CYP2D6, MAT1A, SOD2, GSTM3, FMO3, NAT1, TPMT, ALDH2, SLCO1B1, SLC10A2, SULF1, CHST10, MGST3, SLC6A6, HSD11B1, PPARA, ABCC3, CHST11, METAP1, GSTP1, AHR, SULT1A2, ALDH6A1, ALDH3B1, SLC28A3, SLC22A1, ABCG1, CYP7B1, SLCO1A2, DHRS2, NOS3, SLC22A10, NOS1

Column: 41598_2021_Article_89907.nxml--Gene_names
Caption: to their in vivo counterparts38–40, which has been observed in numerous hepatic cell spheroid cultures**1**  Expression of proteins representative of a hepatic phenotype as compared to monolayersC9APOC2CEBPAEPHX2MAT1ACPS1AGXTAPOA1VTNITIH2ITIH4APOA2HPASGR1ITIH3FGGFGAFMO5HNF4APROX1SERPINA1GATA4AHSGEPHX1AGTKRT18SERPINC1SERPIND1KRT8MAT2AAFPALBCFBAMBPC5F2A1BGASGR2TTRMAOAMAOBAPOB
Genes (42): A1BG, FMO5, VTN, SERPINA1, C9, MAOB, ASGR2, MAOA, AGT, HP, KRT18, FGA, APOA2, CPS1, ITIH2, KRT8, PROX1, EPHX1, AGXT, TTR, F2, SERPINC1, MAT1A, HNF4A, APOB, AFP, CEBPA, FGG, C5, GATA4, APOA1, CFB, ASGR1, ITIH4, SERPIND1, AHSG, ALB, ITIH3, EPHX2, MAT2A, APOC2, AMBP
